Paper: PMC6754628
Source: Rummagene, which extracts columns of genes from supplementary tables. Genes are given as human symbols even where the study used another organism, and not in the table's order.

Column: NIHMS1049407-supplement-9.xlsx-Supplementary_Table_6-Supplementary_Table_7
Caption: the smallest P value was found for FOXC1 (P = 0.103, nSNPs = 573) (**Supplementary Table 7**)
Genes (15): CAV2, CAV1, AFAP1, TXNRD2, SIX6, GAS7, TMCO1, CDC7, ATXN2, GMDS, ABCA1, TGFBR3, PMM2, FOXC1, ARHGEF12

Column: NIHMS1049407-supplement-3.xlsx-Supplementary_Table_1-Unnamed_3
Caption: SNPs replicated at a nominal significance level (P < 0.05) in any single ethnicity (**Supplementary Table 1**)
Genes (12): GMDS, ARHGEF12, TMCO1, ATXN2, RBFOX1, SIX6, AFAP1, FOXC1, GAS7, PMM2, TXNRD2, ABCA1
